Paper: PMC8198956
Gene lists read by software from the paper's tables and supplementary files (Rummagene). Names were converted to human gene symbols, whatever the organism studied; row order is not kept.

Column: cancers-13-02718.nxml--TAA_ID
Caption: the sCRC immunome (Table S2). A total of 67 out of these 141 aAbs (**Table 3**)  aAbs profile against 67 TAAs with statistical significance (p < 0.01) that might discriminate healthy donors (negative colonoscopy) (n = 7) vs. sCRC patients (n = 50). None of these TAAs have been detected as positive aAb in healthy donorsMedian FC sCRCTEX11GORASP2C9orf80HMOX2KIF9ICAM2MARCKSL1RB1SPP1STC2BHMT2D21S2056EDLATCKMT1BGTF2H1ALDOACOX11RPL11ASB3PRCPPDEFANP32AGNAI3HBG1ARHIRCV1RAB8AGDEPPLAC1HSD17B3SH3BP1USP5TCEAL1KPNA6ProgranulinCHODLKCNE2SERPINA5SLCO4A1SDPRJUPFRKDDX39PSAPSCARB1AMY2ABECN1ST14LDHBSNX10PSTPIP1SLC6A1HM13RHOHKIF22SYTL1Mage3HIST1H3DRWDD1RILPRPL35PLAGL1DDX56CTNNA1BET1HLA-DOBHSPC047
Genes (63): SPP1, SLC6A1, DDX56, DIRAS3, ASB3, GTF2H1, RPL35, RRP1, AMY2A, USP5, INIP, CHODL, SCARB1, GORASP2, RAB8A, STC2, PRCP, SERPINA5, DLAT, CAVIN2, ST14, RILP, HLA-DOB, TEX11, PSAP, KIF22, ALDOA, HBG1, BHMT2, RPL11, BECN1, SLCO4A1, SPDEF, KPNA6, H3C4, ICAM2, RHOH, RB1, LDHB, GNAI3, SH3BP1, KIF9, FRK, PSTPIP1, SNX10, BET1, RWDD1, SYTL1, HM13, JUP, HMOX2, CTNNA1, KCNE2, HSD17B3, DDX39A, CKMT1B, COX11, TCEAL1, RCVRN, MARCKSL1, ANP32A, PLAGL1, PLAC1
